Paper: PMC8314640
Source: Rummagene, which extracts columns of genes from supplementary tables. Genes are given as human symbols even where the study used another organism, and not in the table's order.

Column: 12864_2021_7895_MOESM4_ESM.xlsx-814_genes-id
Caption: selected as subtype related hub genes for subsequent analysis, which included a total of 17**4**  Additional file 4: Table S3. The full list of significant differentially expressed genes
Genes (689): AMZ2, ACO1, APBB1, AQP3, ATXN7L3B, ABCB8, ARMC8, ARL5B, ACTB, AKIP1, ASAH1, AFAP1, ATP13A2, BCS1L, ARHGEF5, AP1S3, BEX1, ART5, B3GAT1, APLNR, ASB8, ANKS6, ARHGAP5, ACOX1, ACAP1, ABHD11, ATF7, ASXL2, ARSK, ATXN2L, AFMID, AEN, ADNP, B4GALT7, BCL2L2, ARMC2, ATP6V1H, BHLHE41, AATF, ARC, ATP6AP1, ATF7IP2, BANF1, AXIN1, ACVR1, ALDH3A2, APEX2, BMP1, BCLAF1, ARF3, ADAMTSL2, AGR3, ATP6V1A, BCL9L, BBS10, ALKBH7, AARS1, ATOH8, AZIN1, BCL11A, AKAP17A, ANKRD46, BET1, ARL6IP6, ANXA5, ATR, AASS, B4GALT2, ANKRD22, ANGEL2, ARID4B, ARHGEF37, ATP5MC1, ATP6V1G2, ADAM12, ARL14, ANKIB1, ADHFE1, ATP6V1F, ANXA1, ANKLE2, ALG11, AKAP12, ATP11A, ATP6V1C1, ACY1, ANO8, APOBEC3D, APAF1, ABTB1, ARMCX6, ARHGAP33, BCR, ARL5A, ARNT, APOBEC3H, AQR, ACADM, ATRN, ANKRD52, ANKRD49, ACP5, ACSL5, ADAMDEC1, AOX1, ARHGEF35, ABHD3, ABCC3, ASTE1, ATP10A, BCAP29, ATAD3A, ANXA9, AZI2, ACTR5, BBIP1, BIVM, AR, AGT, B3GALNT1, AP3S1, BICD2, ALDH18A1, AP1M2, AKAP10, AMD1, BCAR1, ABCG2, ACKR3, ARL14EP, B3GAT3, ALG13, ATG4C, BAIAP3, APLN, BDH2, ALPL, ACADSB, ARAP3, BCL7C, ACSL1, ARHGAP27, ABI3BP, ADTRP, ATP2A3, ACER2, ANTXR1, AXIN2, ATP6V0E2, ASCC3, ABCA8, ATG14, ATP2C2, ANKS1B, ANKRD27, B9D2, AVEN, B3GNT8, ACOX3, AIP, ACADS, ANXA3, AKAP7, ABRACL, ATF3, AGPS, BFAR, AHCTF1, AHNAK2, AMBRA1, ARL2, ABCF1, AFF4, BHLHE40, ANAPC11, BLOC1S4, COA8, ACSM5, APOL1, ARMCX3, ABHD10, APOL3, ARHGAP20, ATG9A, ARHGAP35, ACTN4, ANAPC16, ATXN10, BEX4, ALG3, ARL3, ARAP1, BIK, AMFR, ADAMTS14, BCAR3, AKAP3, BGN, AP2A1, ABO, ABLIM3, B9D1, ARHGEF10L, B3GALT5, ADAP1, ASB13, BHLHA15, ARSJ, BLOC1S2, ACBD3, ALOX5AP, ACYP1, ATP1B3, APBB1IP, ARPC4, ANKS1A, B4GALT3, APOBEC3B, AGRN, ATXN7L1, ARHGAP31, ARID2, ATP13A4, APOC1, ACP3, AASDH, AIFM2, ARID1B, ANXA2, ADCY8, BANK1, ANKH, ARPP19, ATP9A, ASPH, ALG2, AQP1, AKAP1, A4GALT, GRK3, ARMC6, BASP1, BCKDHB, APOD, ADH5, AK7, BLOC1S5, ARHGEF15, ADIPOR1, BCAP31, ACD, ARL6IP5, AKT1, ARL8B, AVPR1A, ANKMY2, ALDH1A1, ARL16, ANO6, AP4S1, ABHD17B, AFAP1L1, ARHGEF11, AK2, AMOTL1, BCL10, ARSA, ARL4D, ARRDC1, ABCC6, AKR7A2, ATP6V1E1, AREL1, ARPC3, AP3B1, APP, BEAN1, ARFGAP3, ARL2BP, ANKDD1A, API5, AKR1A1, ARHGEF16, ANO5, BAG1, ADAP2, ARIH2, ACAT1, BATF, ABLIM2, DMAC2L, GPRASP3, ABHD14B, ARHGDIB, ABHD17C, ASPHD1, AP1AR, ABCF3, B2M, ATP6AP2, ARMCX2, ALDH3B1, AGAP3, AXL, ADCY9, ACVR1B, BIN2, ARHGEF4, ANGPT2, ANKRD12, ATN1, ADAM22, BCL2L11, ATP8B2, AGTR1, ARL8A, AIMP2, MAPDA, ATG3, ARFIP2, ALDH1A3, ATAD2, ANTXR2, BCAT1, ANKRD42, ACSF2, AGBL5, ARHGAP1, ACRBP, PRXL2C, ATP6V1B2, AZIN2, BDKRB2, ATP2B1, ANKRD65, AQP5, ANGPTL1, ALDH9A1, ARHGEF19, ABHD8, AGPAT4, ATXN1, ATP1A1, ANP32A, AAGAB, BCAS2, INTS13, AUTS2, ASF1B, AKIRIN1, AGPAT3, AAMP, ABCC4, AGO3, ACTG1, ADAMTS5, ADNP2, ANKRD13C, BIN1, ASXL1, ARHGEF38, ACOT9, ANKRD13D, ABCA1, ALOX15B, B3GALT4, ARL13B, ADAMTS2, ANK2, BAZ1A, AFAP1L2, ATG2B, BMAL1, ADAM33, BLVRA, ARHGAP17, ACTR1B, ASAP1, ARMC1, BBS4, SDHAF3, BCL2A1, ATP1B1, AGPAT2, ARHGAP39, APCDD1, AGR2, AVPI1, ACSS1, ACP6, AKAP8, ASB7, BCKDK, ALMS1, ARHGAP36, ASS1, ARCN1, BLOC1S1, ACACB, BBS7, ARF6, ABCF2, ATM, AHCYL2, BLNK, AGL, BICC1, ASNSD1, ACOT11, ASH1L, ARPC1B, ATP8A1, ADO, BCAM, ADPRS, AP2S1, ARHGEF9, ACAD9, AHNAK, ARL4A, B3GNT7, AIF1L, AUH, ARHGAP19, B3GALT6, BLACAT1, ADIG, ANGPTL4, ADPRM, ADM2, ADIPOR2, ARVCF, ACAA2, ALG12, ACAA1, BCDIN3D, BAHD1, ARHGAP6, ARF5, ART4, ABHD13, ARHGAP9, ANXA6, BCL2L1, BBX, AGGF1, ALKBH5, AKAP11, BBOX1, AOC1, BID, ADPRH, ATOX1, ARHGEF2, TLE5, ATG4B, ANKRD37, AP3M1, ANAPC15, AGTRAP, ATP6V0D1, AMOTL2, ALDH2, ARSG, AMIGO2, BCL11B, ARHGDIA, BCORL1, ARHGEF28, APLP1, ARHGAP23, ATP10D, ARHGAP28, ABCA7, AAK1, ANKEF1, ARHGEF10, APEH, ADRA1B, ADAM10, GRK2, ANK3, ATG13, BAHCC1, BBC3, ALDH6A1, B4GALT5, APOL2, ATF5, ADGRB2, ACAP3, ATP5PB, ALG5, ARPC5L, ABLIM1, AGTPBP1, ARMCX1, AKT2, ADAM15, ARF4, ADD3, ADRM1, ABL1, BAG6, BCL6, B4GALNT3, BAX, AFG3L2, AP1S1, ARHGAP30, ACADL, BCL6B, ADORA1, ADSS2, AKR1E2, BEX5, ATG2A, BCL9, BCL7A, ABCC1, ARPC2, AKIRIN2, ARAP2, ATRX, ACKR1, BACE1, AOAH, APEX1, ANXA11, ACOT8, ADAMTS1, ACTRT3, BIRC3, ARRDC2, ARL6, AK8, ATF4, BCL2, BDH1, APOOL, AKAP9, ACAD10, ANKRD13A, ABCA3, ATF2, ARHGEF3, BICD1, ANKFY1, ACBD7, ATG5, BIRC2, ADH1B, AIG1, ARRDC4, ACBD5, GET3, BCAS4, ACP2, ARHGAP25, ATE1, ATXN1L, ABHD6, ANAPC2, ARHGAP24, ARHGEF7, ARL15, AP4M1, ATXN7, ANKRD17, B4GALT6, ACTN1, ARHGEF1, AP5M1, AP2M1, ANKRD50, APOE, ABCE1, ARHGEF26, ARHGEF6, B3GNT3, ARAF, BDP1, ARMCX4, ANKRD54, ARHGAP18, AP5S1, APIP, ALKBH8, AP4B1, BAP1, ABI3, ALS2CL, APRT, ABCB10, BCOR, B3GALNT2, AGPAT5, BBS12, ALS2, BAIAP2, AFTPH, ADM, APLP2, BLZF1, AMMECR1L, B4GALNT2, AAMDC, ARID4A, ADK, ASGR1, BIRC6, ARPC5, ALYREF, ALOX5, AEBP1, ATXN7L3, ATF7IP, ABHD2, ATP13A3, ACTA2, BHMT2, ANO10, ABR, ALDH7A1, ATP2A2, ACTR1A, BMI1, ADARB1, ATP13A1, ARL4C, ATAD1, ATP8B1, ANKRD40, BLOC1S6, ASB1, APBB2, ABHD14A, APOM, APPL1, AQP4, ATP6V1G1, ARFGAP2, ANAPC13, ATP5F1A, ABAT, ARID1A, ASAP3, BMF, ATMIN, ALDOC, ANKRD11, AMOT, ATP2C1, APC, AP1G1, ANKRD9, APPBP2, ADAMTS10, B3GNT9, ATG4A, AHR, AIM2, BCCIP, ANGPTL2, AP1S2, ATP11C, APOO, ABCG1, ANKRD28, ATIC, ARHGAP21, BCL2L12, ACADVL, ARPC1A, ADAMTS9, AK1, BLVRB, A2M, ABTB2, ACOT7, BAG2, ALAD, BEX2, BCL3, ALDH1B1, ABHD5, AGPAT1, ANKRD53, ARMC5

Column: 12864_2021_7895_MOESM4_ESM.xlsx-Sheet1-id
Caption: selected as subtype related hub genes for subsequent analysis, which included a total of 17**4**  Additional file 4: Table S3. The full list of significant differentially expressed genes
Genes (26): ATXN2L, ALOX5AP, APOL1, ANXA1, APOE, BDH2, ANGPTL2, ARPC1B, B3GALT4, ARRDC2, ADRA1B, ADAMTS14, ACAP3, AP1M2, BCL3, B2M, AGTRAP, B3GNT7, ARPC5L, AIP, B4GALT2, AEBP1, APLP1, ANO8, ADGRB2, AP1S1

Column: 12864_2021_7895_MOESM4_ESM.xlsx-Sheet2-id
Caption: selected as subtype related hub genes for subsequent analysis, which included a total of 17**4**  Additional file 4: Table S3. The full list of significant differentially expressed genes
Genes (6): ACAP3, ALOX5AP, ATXN2L, B2M, BCL3, APOE
